Gene lists read by software from the paper's tables and supplementary files (Rummagene). Names were converted to human gene symbols, whatever the organism studied; row order is not kept.

Genes (19): ADAMTS6, SPARC, ADAMTS13, ADAMTS5, ADAMTSL1, ADAMTSL4, ADAMTSL2, ADAMTSL3, RPE, ADAMTS7, ADAMTS16, PAPLN, ADAMTS10, ADAMTSL5, THSD4, ADAMTS12, ADAMTS20, ADAMTS8, ADAMTS1
Column: IJPH-52-2630.nxml-Table_2-Gene

Paper: PMC10903312
